Source: Rummagene, which extracts columns of genes from supplementary tables. Genes are given as human symbols even where the study used another organism, and not in the table's order.

Genes (27): ELF5, HERC6, RAB15, GSTA5, SPP1, LALBA, POSTN, PPIA, UXT, SFRP1, HP, MT1A, MEP1B, G0S2, ISG15, SLC22A9, ACTB, IFI27, LOXL4, CIDEA, PPP1R3B, H1-7, B4GALT1, DLK1, ADGRF1, GPNMB, FOLR1
Column: 12864_2016_2872_MOESM1_ESM.docx-0-Gene_name

Paper: PMC4986251
